Paper: PMC4266037
Source: Rummagene, which extracts columns of genes from supplementary tables. Genes are given as human symbols even where the study used another organism, and not in the table's order.

Column: PDP-33-293.nxml--Meckel_syndrome_type
Caption: is autosomal recessive and there are many types according to the cytogenetic location (Table **1**)  Meckel syndrome types according to On-line Mendelian Inheritance in Man (OMIM) and cytogenetic locationsMKS1MKS2MKS3MKS4MKS5MKS6MKS7MKS8
Genes (7): CC2D2A, TMEM67, CEP290, RPGRIP1L, NPHP3, MKS1, TCTN2
